Paper: PMC12674297
Source: Rummagene, which extracts columns of genes from supplementary tables. Genes are given as human symbols even where the study used another organism, and not in the table's order.

Column: LABT_35_2379883.nxml-Table_1-Gene_symbol
Genes (10): CLRN2, DPYS, HOXC11, IRX5, MARCHF10, SPHKAP, TNMD, ZIC1, ZIC3, ZIC4

Column: LABT_35_2379883.nxml-Table_3-Gene
Genes (28): BRINP3, CLRN2, COMP, CRLF1, DCSTAMP, DGKK, DPYS, GBP4, HOXC11, HOXC8, IGFN1, IRX5, KIR2DS1, MARCHF10, PADI2, PAX1, PVALB, SIM1, SPHKAP, STK32C, TBX1, TNMD, TNNI3K, TNR, UNC80, ZIC1, ZIC3, ZIC4

Column: LABT_A_2379883_SM3975.docx-0-Genes
Genes (26): ACACA, ACACB, ACLY, ACSM1, ACSS2, ACSS3, ADIG, ADIPOQ, AGPAT2, CIDEA, CIDEC, CLU, FABP4, FASN, GPAM, LPL, MAL2, MCAT, OXSM, PCK1, PLIN1, PLS1, PPARG, S100G, SCD, THRSP

Column: LABT_A_2379883_SM3974.xls-Upregulated_DEGs_in_LD-Unnamed_7
Genes (148): ABCG4, ACTG2, ADAMTS8, ADARB1, AMPD3, ANGPTL5, ARHGAP36, ARMC12, ARRDC2, ART4, ARX, ATRIP, B3GAT1, BARX2, BCR, BRINP3, CA13, CA3, CACNA2D3, CALN1, CAMK1G, CCDC197, CCN4, CDH22, CDIN1, CHRDL2, CHRM3, CHRNE, COL11A1, COL12A1, COLEC10, COMP, CPXM2, CRLF1, CTCFL, CYP17A1, DGKK, DNAH11, DRC11L, DRP2, DSG4, ENOX2, ERFE, EVPL, EXD1, FBXO32, FGFR4, FMOD, FRAT2, GLB1L2, GLT1D1, GPR85, GSTM1, GSTM3, HMBS, HOXC5, HOXC6, HOXC8, HOXC9, HOXD9, HRH2, IFNK, IFNLR1, IGFN1, KCNG2, KCTD16, LEPR, LINGO1, LRRC30, LRRN1, MAMLD1, MAPK4, MAX, METRN, METTL21C, MICAL2, MID1IP1, MKRN2OS, MSS51, MT1A, MYH2, MYL6B, NETO2, NME9, NPPC, NSUN7, NTRK3, OPCML, PADI2, PAX1, PDC, PDE1B, PDE7A, PNCK, PNMA2, POC1A, PON1, PPDPFL, PPP1R3D, PPP2R2C, PROX2, RABGGTA, RASGEF1A, RET, RGS4, RHBDL1, S100A1, SCN11A, SCN1A, SH3RF3, SHISA5, SHROOM3, SLC22A14, SLC7A8, SMYD2, SPDEF, SPHKAP, SPTBN2, STMN2, STPG4, SUSD4, SYT12, TAF7L, TAFA5, TENT5C, TEX15, TFRC, TGM1, THBS2, TMEM52, TNFRSF11B, TNMD, TNNI3K, TPM1, TPRN, TRIM36, UBXN11, UNC5A, UTS2, VSTM2L, ZCCHC12, ZIC1, ZIC2, ZIC3, ZIC4, ZNF358, ZNF385C, ZNF550

Column: LABT_A_2379883_SM3974.xls-Upregulated_DEGs_in_PM-Unnamed_7
Genes (247): AADACL3, ABCA13, ABCD2, ABHD2, ACAT1, ACBD7, ACE2, ACKR4, ACMSD, ACOT11, ACP5, ACSM1, ACSS1, ACVR1C, ADAMTS3, ADGRG5, ADIG, ADIPOQ, ADTRP, AIF1, ANPEP, APLN, APOBEC3H, AQP4, ARHGEF28, BATF2, BATF3, BDH1, BDNF, BIN2, C1QA, C1QB, C1QC, C2, CATIP, CCL24, CCN6, CD163, CD209, CD38, CD3D, CD3G, CD48, CD5, CD53, CD5L, CGN, CIDEC, CLEC4E, CLRN2, CMTM5, CRHR2, CRYBG2, CTSW, CXCL11, CYSLTR2, CYTH4, DCHS2, DCSTAMP, DENND1C, DIPK1C, DNAJB1, DNASE1L3, DPP4, DPYS, EDA2R, EFNA2, EML6, EPYC, ERP27, ESRRB, FABP3, FABP4, FAM124B, FAT2, FBP1, FCGR2A, FCGR2B, FCGR3A, FGD2, FHAD1, FLT3, FLT3LG, FOLR2, FOSL1, FRZB, GATM, GBP4, GBP5, GCSAM, GK, GNGT2, GPAM, GPAT3, GPNMB, GPR137C, GPR4, GRHL1, GRM5, GRM8, GTF2A1L, HBQ1, HCAR1, HOXA10, HOXB2, HOXB4, HOXC11, HPD, HPDL, HR, HS3ST2, HS3ST3B1, HSPA6, IL10, IL1A, IL2RA, IL2RB, IL7, IRF8, IRX3, IRX5, KCNH1, KCNJ15, KIR2DS1, KLB, KLHL6, KLRC1, KLRC2, KRT23, LCK, LEP, LHCGR, LPCAT2, LPL, LPXN, LY75, LYPD1, LYSMD2, LYZ, MAL2, MARCHF10, MARCHF4, MCOLN2, MEGF9, MELK, MS4A1, MS4A13, MSR1, MYCL, MYH7B, MYL3, MYLK3, MYLK4, MYO1G, MYO1H, NCF4, NIBAN3, NLRP1, NME1, NOS2, NXPE4, ODAD3, OSBP2, OTOG, P2RY12, PAK6, PAQR9, PCK2, PCYT1B, PITX1, PITX2, PLCB2, PLCXD2, PLD4, PLIN1, PLN, PMEL, PPP1R42, PSMB9, PTGER3, PTPN18, PTPN7, PVALB, RAD51AP1, RAPGEF4, RBM11, RBP4, RCAN2, RGS10, RHOH, RNASE12, RND2, ROBO3, S100G, SACS, SBK2, SCG3, SEC14L5, SEMA3A, SH3KBP1, SIGLEC1, SIM1, SKAP1, SLAMF1, SLAMF7, SLC10A2, SLC16A7, SLC1A1, SLC1A2, SLC2A10, SLC2A6, SLC4A7, SPAG17, SSUH2, STK31, STK32C, SULT1B1, SUSD3, TBX1, TEC, TECTB, TENM1, TFCP2L1, THRSP, THSD7B, TIMD4, TLR10, TM2D2, TM4SF18, TM4SF5, TMCC2, TMEM40, TNFSF14, TNFSF9, TNR, TRARG1, TRPV2, TYROBP, TYRP1, UNC80, VSIG4, VSIG8, ZDHHC23, ZNF365, ZNF385A, ZNF385B, ZNF575
